Paper: PMC6731210 (part 2 of 8)
Source: Rummagene, which extracts columns of genes from supplementary tables. Genes are given as human symbols even where the study used another organism, and not in the table's order.

Column: mmc3.xlsx-fdr_bp_pp-Unnamed_29
Caption: BiNGO analysis of enriched DEGs
Genes (7): NFAT5, MIA2, ZNF397, AKR1C2, HRH1, TMEM79, OTULINL

Column: mmc3.xlsx-fdr_bp_pp-Unnamed_30
Caption: BiNGO analysis of enriched DEGs
Genes (7): SLC24A1, DPP7, VEGFC, FEZ2, BICDL1, NFKB2, FTCDNL1

Column: mmc3.xlsx-fdr_bp_pp-Unnamed_31
Caption: BiNGO analysis of enriched DEGs
Genes (6): PLEKHA6, NUDCD1, LUZP2, SCIN, HACD1, IGSF10

Column: mmc3.xlsx-fdr_bp_pp-Unnamed_32
Caption: BiNGO analysis of enriched DEGs
Genes (7): SEMA3D, MLXIPL, GLIPR2, SEH1L, ORAI1, PLEKHA7, ZMAT3

Column: mmc3.xlsx-fdr_bp_pp-Unnamed_33
Caption: BiNGO analysis of enriched DEGs
Genes (7): IDNK, RIT1, RGCC, COBLL1, ZCCHC24, CEBPG, CFH

Column: mmc3.xlsx-fdr_bp_pp-Unnamed_35; mmc3.xlsx-fdr_mf_pp-Unnamed_35
Caption: BiNGO analysis of enriched DEGs
Genes (5): PER3, SEMA3B, NOXA1, RRP7A, ATF6

Column: mmc3.xlsx-fdr_bp_pp-Unnamed_36
Caption: BiNGO analysis of enriched DEGs
Genes (8): CGGBP1, ANKZF1, NUDT8, HEG1, TUBGCP6, PRR5L, PLAC8, CRACR2B

Column: mmc3.xlsx-fdr_bp_pp-Unnamed_37
Caption: BiNGO analysis of enriched DEGs
Genes (5): XK, TGFB2, CRACR2B, CFAP263, OPTN

Column: mmc3.xlsx-fdr_bp_pp-Unnamed_38
Caption: BiNGO analysis of enriched DEGs
Genes (5): FLRT2, DPY19L3, ACBD5, ATF3, HPSE

Column: mmc3.xlsx-fdr_bp_pp-Unnamed_39
Caption: BiNGO analysis of enriched DEGs
Genes (5): STK17A, PTCH1, TERT, LMF2, ATF4

Column: mmc3.xlsx-fdr_bp_pp-Unnamed_40
Caption: BiNGO analysis of enriched DEGs
Genes (7): EPHX2, BCAR3, PROSER3, CHST11, NEDD4, HACD1, IGFN1

Column: mmc3.xlsx-fdr_bp_pp-Unnamed_41
Caption: BiNGO analysis of enriched DEGs
Genes (5): TTC3, TTYH3, ARHGAP27, ONECUT2, THSD4

Column: mmc3.xlsx-fdr_bp_pp-Unnamed_42
Caption: BiNGO analysis of enriched DEGs
Genes (7): ZNF273, THAP10, CACHD1, ITGB5, S100A16, P2RY6, ARHGAP26

Column: mmc3.xlsx-fdr_bp_pp-Unnamed_43
Caption: BiNGO analysis of enriched DEGs
Genes (7): RAD21, AIF1L, RAB26, ITGB4, SMAD6, LXN, NEK10

Column: mmc3.xlsx-fdr_bp_pp-Unnamed_44
Caption: BiNGO analysis of enriched DEGs
Genes (8): MEX3A, CRABP2, MTCL1, SVBP, FAM20C, KIAA1958, ACSF2, LDHD

Column: mmc3.xlsx-fdr_bp_pp-Unnamed_45
Caption: BiNGO analysis of enriched DEGs
Genes (7): MAMLD1, ZNF503, PLEK2, FHL3, PLA2G3, ARHGAP33, FJX1

Column: mmc3.xlsx-fdr_bp_pp-Unnamed_46
Caption: BiNGO analysis of enriched DEGs
Genes (7): LYPD6B, ECE1, PDGFA, CHST13, DCAF10, CD83, NR4A2

Column: mmc3.xlsx-fdr_bp_pp-Unnamed_47
Caption: BiNGO analysis of enriched DEGs
Genes (6): ARRB1, DCLRE1C, NFKBIA, RAB28, CGA, LYPD3

Column: mmc3.xlsx-fdr_bp_pp-Unnamed_48
Caption: BiNGO analysis of enriched DEGs
Genes (6): GREB1L, GATA3, ZNF146, GDA, CAMSAP3, BAK1

Column: mmc3.xlsx-fdr_bp_pp-Unnamed_49
Caption: BiNGO analysis of enriched DEGs
Genes (6): ZDHHC23, CCN5, NR4A1, PLEKHH1, S100A11, PAGE1

Column: mmc3.xlsx-fdr_bp_pp-Unnamed_50
Caption: BiNGO analysis of enriched DEGs
Genes (6): S100A10, SEPSECS, NOL9, PLAT, TUB, ZC3HAV1

Column: mmc3.xlsx-fdr_bp_pp-Unnamed_51
Caption: BiNGO analysis of enriched DEGs
Genes (6): PHC2, PPIL2, FER, MDK, KIAA0513, IQGAP2

Column: mmc3.xlsx-fdr_bp_pp-Unnamed_52
Caption: BiNGO analysis of enriched DEGs
Genes (7): GATA2, CEP89, IRX5, TP53I3, PHC1, CAMK2N2, KLHL35

Column: mmc3.xlsx-fdr_bp_pp-Unnamed_53
Caption: BiNGO analysis of enriched DEGs
Genes (7): TXNRD2, TLX3, ADAMTS10, NCR3LG1, GSDME, ZNF383, ETS2

Column: mmc3.xlsx-fdr_bp_pp-Unnamed_54
Caption: BiNGO analysis of enriched DEGs
Genes (6): ZNF26, ACTG2, TMEM117, DGLUCY, DNAH17, SMOX

Column: mmc3.xlsx-fdr_bp_pp-Unnamed_55
Caption: BiNGO analysis of enriched DEGs
Genes (7): DEDD2, CHKA, PXMP4, SPTSSA, EXO5, TXNRD1, TGM1

Column: mmc3.xlsx-fdr_bp_pp-Unnamed_56
Caption: BiNGO analysis of enriched DEGs
Genes (5): C3, RGS2, ST13, CDC42BPG, HMG20B

Column: mmc3.xlsx-fdr_bp_pp-Unnamed_57
Caption: BiNGO analysis of enriched DEGs
Genes (8): CCND1, TRIM69, DDHD2, CAVIN1, UGT8, TGFBI, HOMER2, TMEM52

Column: mmc3.xlsx-fdr_bp_pp-Unnamed_58
Caption: BiNGO analysis of enriched DEGs
Genes (8): KLF4, PLK2, RHOT2, SMIM10, CAVIN3, PLAU, CLASRP, TMEM182

Column: mmc3.xlsx-fdr_bp_pp-Unnamed_59
Caption: BiNGO analysis of enriched DEGs
Genes (8): EFCAB7, EDIL3, RFTN1, RDH10, ASS1, KIF5B, FZD7, SAE1

Column: mmc3.xlsx-fdr_bp_pp-Unnamed_60
Caption: BiNGO analysis of enriched DEGs
Genes (7): NEO1, LRP10, WWC3, VSIR, PNRC2, EPB41L2, MCAT

Column: mmc3.xlsx-fdr_bp_pp-Unnamed_61
Caption: BiNGO analysis of enriched DEGs
Genes (7): MYPN, GRSF1, EID2B, THAP10, ENPP1, P2RX6, PLEKHA6

Column: mmc3.xlsx-fdr_bp_pp-Unnamed_62
Caption: BiNGO analysis of enriched DEGs
Genes (6): FGFR3, LRRC1, RXYLT1, AFMID, P2RX4, NFATC4

Column: mmc3.xlsx-fdr_bp_pp-Unnamed_63
Caption: BiNGO analysis of enriched DEGs
Genes (6): SLC16A13, BCAS4, NUDT8, PANX2, VAPA, FGFR1

Column: mmc3.xlsx-fdr_bp_pp-Unnamed_64
Caption: BiNGO analysis of enriched DEGs
Genes (7): PROSER3, RGS9, CROCC, EHD1, NFKBIB, DPY19L3, EEIG2

Column: mmc3.xlsx-fdr_bp_pp-Unnamed_65
Caption: BiNGO analysis of enriched DEGs
Genes (8): TGM2, KLF9, SULT1A2, STAC2, FOSL1, DOCK6, NHSL1, TMEM255B

Column: mmc3.xlsx-fdr_bp_pp-Unnamed_66
Caption: BiNGO analysis of enriched DEGs
Genes (7): KDM5B, UBL3, ABCA2, ITGA2, KIAA1958, EHD2, ENPP7

Column: mmc3.xlsx-fdr_bp_pp-Unnamed_67
Caption: BiNGO analysis of enriched DEGs
Genes (6): C1QTNF6, FA2H, TMOD1, ITPRIP, HEXIM2, MCTP1

Column: mmc3.xlsx-fdr_bp_pp-Unnamed_68
Caption: BiNGO analysis of enriched DEGs
Genes (7): PDGFRB, TCP11L1, PPP5C, SOWAHC, PMM1, SMIM19, ESF1

Column: mmc3.xlsx-fdr_bp_pp-Unnamed_69
Caption: BiNGO analysis of enriched DEGs
Genes (8): RBPMS2, NVL, NUCKS1, SPINK4, VEZF1, TLL1, MEX3A, JUP

Column: mmc3.xlsx-fdr_bp_pp-Unnamed_70
Caption: BiNGO analysis of enriched DEGs
Genes (7): SLC6A9, GPR137, FOLR1, HSPB8, OSR2, FOXL2, NEBL

Column: mmc3.xlsx-fdr_bp_pp-Unnamed_71
Caption: BiNGO analysis of enriched DEGs
Genes (6): TNFRSF1B, MYORG, ADI1, SCARA3, CCDC28B, NCAPH2

Column: mmc3.xlsx-fdr_bp_pp-Unnamed_72
Caption: BiNGO analysis of enriched DEGs
Genes (7): MORC4, ARHGAP44, TNFSF9, CCDC61, RNF150, CES4A, SLC2A3

Column: mmc3.xlsx-fdr_bp_pp-Unnamed_73
Caption: BiNGO analysis of enriched DEGs
Genes (5): YBX2, SLC25A16, WWC3, NR2F1, TPRA1

Column: mmc3.xlsx-fdr_bp_pp-Unnamed_74
Caption: BiNGO analysis of enriched DEGs
Genes (6): HSPB3, IFI27L2, IL4R, GATD1, FN1, RXYLT1

Column: mmc3.xlsx-fdr_bp_pp-Unnamed_75
Caption: BiNGO analysis of enriched DEGs
Genes (6): EIF2AK2, VIPR2, SLC2A6, HOXD9, ADPRHL1, SERPINB1

Column: mmc3.xlsx-fdr_bp_pp-Unnamed_76
Caption: BiNGO analysis of enriched DEGs
Genes (7): HOXD8, MSX2, ZMYND8, SPACA6, GRAMD2B, MRPL23, CKS1B

Column: mmc3.xlsx-fdr_bp_pp-Unnamed_77
Caption: BiNGO analysis of enriched DEGs
Genes (7): AIF1L, IRF2BPL, HSF2BP, SPINK4, SLC25A4, SCARA5, ADA

Column: mmc3.xlsx-fdr_bp_pp-Unnamed_78
Caption: BiNGO analysis of enriched DEGs
Genes (8): SZT2, CEP89, COL1A1, DDX60L, IFT140, TNFRSF21, DHTKD1, SPINK6

Column: mmc3.xlsx-fdr_bp_pp-Unnamed_79
Caption: BiNGO analysis of enriched DEGs
Genes (8): TMOD3, CERS1, VWA5A, IFIT1, CDK16, FERMT1, MORC4, OASL

Column: mmc3.xlsx-fdr_bp_pp-Unnamed_80
Caption: BiNGO analysis of enriched DEGs
Genes (8): SPACA9, TMC6, SPINK6, AQP3, GSDME, ACOT11, CASP9, PKIB

Column: mmc3.xlsx-fdr_bp_pp-Unnamed_81
Caption: BiNGO analysis of enriched DEGs
Genes (6): TMOD3, LMTK2, HEBP2, KIAA0930, PPP1R15A, CDKN1A

Column: mmc3.xlsx-fdr_bp_pp-Unnamed_82
Caption: BiNGO analysis of enriched DEGs
Genes (8): KAZN, PPP1R15B, TGFB1I1, SERPINB6, SEPTIN6, SLC30A1, RPS16, LYPD6B

Column: mmc3.xlsx-fdr_bp_pp-Unnamed_83
Caption: BiNGO analysis of enriched DEGs
Genes (8): MR1, DPF1, LPCAT1, COL15A1, FAT1, SPRED1, MIMS1, CDPF1

Column: mmc3.xlsx-fdr_bp_pp-Unnamed_84
Caption: BiNGO analysis of enriched DEGs
Genes (8): PSMG1, KYNU, PDK4, AP5B1, OAF, PCOLCE2, TMEM182, PDGFRL

Column: mmc3.xlsx-fdr_bp_pp-Unnamed_85
Caption: BiNGO analysis of enriched DEGs
Genes (6): MAGEA1, SENP8, MID2, PPM1L, TANC2, FMN2

Column: mmc3.xlsx-fdr_bp_pp-Unnamed_86; mmc3.xlsx-fdr_mf_pp-Unnamed_86
Caption: BiNGO analysis of enriched DEGs
Genes (6): CASP4, CHAC1, TANC2, PRSS23, ATP10D, PKIG

Column: mmc3.xlsx-fdr_bp_pp-Unnamed_88
Caption: BiNGO analysis of enriched DEGs
Genes (7): CASP1, EEIG2, GLUL, PPM1H, DZIP3, PLEKHO1, PLAAT3

Column: mmc3.xlsx-fdr_bp_pp-Unnamed_89
Caption: BiNGO analysis of enriched DEGs
Genes (6): PHLPP2, SOX4, FAM161A, NTN4, CSRP2, PDE4A

Column: mmc3.xlsx-fdr_bp_pp-Unnamed_90
Caption: BiNGO analysis of enriched DEGs
Genes (6): UBL3, POLI, EOGT, LENG8, HNRNPUL1, GRAMD1B

Column: mmc3.xlsx-fdr_bp_pp-Unnamed_91
Caption: BiNGO analysis of enriched DEGs
Genes (7): CHL1, PROSER2, DOK4, FURIN, SELENOW, DYNC2H1, GRAMD1A

Column: mmc3.xlsx-fdr_bp_pp-Unnamed_92
Caption: BiNGO analysis of enriched DEGs
Genes (8): ABCC4, CIBAR1, ZNF250, ADAMTSL4, IL15RA, ADAM12, SAMD9, LRP3

Column: mmc3.xlsx-fdr_bp_pp-Unnamed_93
Caption: BiNGO analysis of enriched DEGs
Genes (6): USP48, ZBTB45, DMAC2, SCNN1A, SIDT2, TRIM2

Column: mmc3.xlsx-fdr_bp_pp-Unnamed_94
Caption: BiNGO analysis of enriched DEGs
Genes (7): PLPPR3, C1QTNF6, TMEM52B, SRI, RAI14, EEF1A2, EGFL7

Column: mmc3.xlsx-fdr_bp_pp-Unnamed_95
Caption: BiNGO analysis of enriched DEGs
Genes (8): ACSL1, CXXC5, KLF13, PEA15, NNMT, PRKAG2, WDFY1, PELI2

Column: mmc3.xlsx-fdr_bp_pp-Unnamed_96
Caption: BiNGO analysis of enriched DEGs
Genes (8): TSNARE1, SMKR1, SLC25A27, TMEM52, ARRDC3, RBPMS2, ARHGEF25, ATOSB

Column: mmc3.xlsx-fdr_bp_pp-Unnamed_97
Caption: BiNGO analysis of enriched DEGs
Genes (8): TIMP3, PRXL2B, ZNF45, P3H2, SLC25A29, KLHL15, MZF1, PDE4D

Column: mmc3.xlsx-fdr_bp_pp-Unnamed_98
Caption: BiNGO analysis of enriched DEGs
Genes (7): MTUS1, GPR137, CIBAR1, RNF208, HOXC13, C5AR2, FCHO1

Column: mmc3.xlsx-fdr_bp_pp-Unnamed_99
Caption: BiNGO analysis of enriched DEGs
Genes (7): EFCAB7, SIDT2, RNF150, KLHL17, KRT7, IFI16, ARAP3

Column: mmc3.xlsx-fdr_bp_pp-Unnamed_100
Caption: BiNGO analysis of enriched DEGs
Genes (6): CPT1C, LSR, CIC, SLITRK4, GNAZ, MED16

Column: mmc3.xlsx-fdr_bp_pp-Unnamed_101
Caption: BiNGO analysis of enriched DEGs
Genes (6): ELAPOR1, SEZ6L2, LSS, PKDCC, JPH1, PRXL2C

Column: mmc3.xlsx-fdr_bp_pp-Unnamed_102
Caption: BiNGO analysis of enriched DEGs
Genes (8): CENPX, PSMD11, DNM1, IGF2BP1, SACK1G, TIMP4, MAPK8IP1, LITAF

Column: mmc3.xlsx-fdr_bp_pp-Unnamed_103
Caption: BiNGO analysis of enriched DEGs
Genes (8): SH3BP5, SERPINB1, VSIR, RUNX1, GOLM1, PDZD4, DNM3, NNMT

Column: mmc3.xlsx-fdr_bp_pp-Unnamed_104
Caption: BiNGO analysis of enriched DEGs
Genes (8): GRAMD2B, ODF2L, SMAGP, HLA-E, MYPN, ARHGEF25, CCL2, LATS2

Column: mmc3.xlsx-fdr_bp_pp-Unnamed_105
Caption: BiNGO analysis of enriched DEGs
Genes (6): COBLL1, CARHSP1, LRRC1, KLHL15, E2F5, ANXA3

Column: mmc3.xlsx-fdr_bp_pp-Unnamed_106
Caption: BiNGO analysis of enriched DEGs
Genes (7): HTRA3, OAS1, TMEM64, PANX1, POR, SLC2A13, RILP

Column: mmc3.xlsx-fdr_bp_pp-Unnamed_107
Caption: BiNGO analysis of enriched DEGs
Genes (7): PANX2, PRXL2A, TESC, TRAPPC6B, NPR3, ATP9A, KATNAL2

Column: mmc3.xlsx-fdr_bp_pp-Unnamed_108
Caption: BiNGO analysis of enriched DEGs
Genes (8): NHSL1, EHHADH, E2F7, SLC1A1, SLC8B1, BLTP3A, TNNC1, ANKZF1

Column: mmc3.xlsx-fdr_bp_pp-Unnamed_109
Caption: BiNGO analysis of enriched DEGs
Genes (8): JPH3, SH2B1, SCAF4, OAS3, TLN2, KLHL17, ITPK1, KLHL29

Column: mmc3.xlsx-fdr_bp_pp-Unnamed_110
Caption: BiNGO analysis of enriched DEGs
Genes (7): TLN1, COL6A1, PRSS16, HEY1, LRRC20, CCDC134, CYB5B

Column: mmc3.xlsx-fdr_bp_pp-Unnamed_111
Caption: BiNGO analysis of enriched DEGs
Genes (7): TMEM158, OBSL1, PAX6, FLVCR1, PCDH7, PXYLP1, SLC1A3

Column: mmc3.xlsx-fdr_bp_pp-Unnamed_112
Caption: BiNGO analysis of enriched DEGs
Genes (7): CAMSAP3, KLHL13, TCP11L1, MNS1, VEPH1, STING1, PTGES

Column: mmc3.xlsx-fdr_bp_pp-Unnamed_113
Caption: BiNGO analysis of enriched DEGs
Genes (7): SLC22A4, OLR1, CDYL2, SLC1A5, MCOLN2, ALPP, MCTP2

Column: mmc3.xlsx-fdr_bp_pp-Unnamed_114
Caption: BiNGO analysis of enriched DEGs
Genes (5): DOCK2, CENPM, SLC22A3, TTC39A, NDRG2

Column: mmc3.xlsx-fdr_bp_pp-Unnamed_115
Caption: BiNGO analysis of enriched DEGs
Genes (8): NELL2, PHF13, FGFBP3, PRTFDC1, CNN3, IGSF8, COQ8B, SERPINB6

Column: mmc3.xlsx-fdr_bp_pp-Unnamed_116
Caption: BiNGO analysis of enriched DEGs
Genes (7): ZNF488, USP14, TIMM50, IGSF3, MYO1E, ITPKB, NABP1

Column: mmc3.xlsx-fdr_bp_pp-Unnamed_117
Caption: BiNGO analysis of enriched DEGs
Genes (8): TSPAN15, SLFN5, MAOB, GCHFR, NOTUM, ODF2L, PXMP4, GATD1

Column: mmc3.xlsx-fdr_bp_pp-Unnamed_118
Caption: BiNGO analysis of enriched DEGs
Genes (7): EIF3L, IRAK2, KRT80, MIMS1, CEP41, TSHZ1, IKBIP

Column: mmc3.xlsx-fdr_bp_pp-Unnamed_119
Caption: BiNGO analysis of enriched DEGs
Genes (8): TSHZ2, DENND2B, LIMS2, DFFB, AMOTL2, H2BC11, BACE2, NPHP4

Column: mmc3.xlsx-fdr_bp_pp-Unnamed_120
Caption: BiNGO analysis of enriched DEGs
Genes (8): SS18, ABRAXAS1, ZEB2, PTPN6, CLASRP, EIF5A2, CCDC71L, WNT3

Column: mmc3.xlsx-fdr_bp_pp-Unnamed_121
Caption: BiNGO analysis of enriched DEGs
Genes (8): DUSP5, TUFT1, SLC35E2B, ANKRD37, PRPH, PABPC1L, TRANK1, PLCB4

Column: mmc3.xlsx-fdr_bp_pp-Unnamed_122
Caption: BiNGO analysis of enriched DEGs
Genes (8): ARG2, TWIST1, KLHL29, ZNF611, ZNF691, MRAS, MOSPD1, DOCK6

Column: mmc3.xlsx-fdr_bp_pp-Unnamed_123
Caption: BiNGO analysis of enriched DEGs
Genes (7): DUSP2, CHPF, SMAP2, STRN4, PRR7, CCDC134, TMTC2

Column: mmc3.xlsx-fdr_bp_pp-Unnamed_124
Caption: BiNGO analysis of enriched DEGs
Genes (7): MYL12B, NOP53, YARS1, GAS1, FGFBP1, TFPT, TUSC1

Column: mmc3.xlsx-fdr_bp_pp-Unnamed_125
Caption: BiNGO analysis of enriched DEGs
Genes (8): OGFRL1, TFAP2A, INPP5B, CHST7, RECK, PLEKHO1, KCMF1, SOWAHC

Column: mmc3.xlsx-fdr_bp_pp-Unnamed_126
Caption: BiNGO analysis of enriched DEGs
Genes (6): HELZ2, PRNP, UGP2, NVL, PTPN2, PLIN2

Column: mmc3.xlsx-fdr_bp_pp-Unnamed_127
Caption: BiNGO analysis of enriched DEGs
Genes (7): FBXW9, VPS35L, MUC16, ANGPTL4, PALMD, GSTO2, STC2

Column: mmc3.xlsx-fdr_bp_pp-Unnamed_128
Caption: BiNGO analysis of enriched DEGs
Genes (6): ZNF114, IFT140, CERK, AUTS2, INPP5K, MCRIP1

Column: mmc3.xlsx-fdr_bp_pp-Unnamed_129
Caption: BiNGO analysis of enriched DEGs
Genes (8): DMKN, FAM43A, PLEKHB2, PLCB2, HLX, RARRES1, ZNF480, ZFP69B

Column: mmc3.xlsx-fdr_bp_pp-Unnamed_130
Caption: BiNGO analysis of enriched DEGs
Genes (6): HMGA2, CDR2, HEBP2, MGLL, SPHK1, NT5DC2

Column: mmc3.xlsx-fdr_bp_pp-Unnamed_131
Caption: BiNGO analysis of enriched DEGs
Genes (7): TRMT1L, NRIP1, FLOT1, OGFOD3, PHLPP2, ISG15, NIPA1

Column: mmc3.xlsx-fdr_bp_pp-Unnamed_132
Caption: BiNGO analysis of enriched DEGs
Genes (8): BMP6, CNPPD1, GRAMD1B, MAPK4, FRMD6, VWA5A, SPTBN2, MT1X

Column: mmc3.xlsx-fdr_bp_pp-Unnamed_133
Caption: BiNGO analysis of enriched DEGs
Genes (8): TCFL5, EMP1, ARMCX2, SYT7, TRPM4, PROSER2, GRAMD1A, UBE2L6

Column: mmc3.xlsx-fdr_bp_pp-Unnamed_134; mmc3.xlsx-fdr_mf_pp-Unnamed_134
Caption: BiNGO analysis of enriched DEGs
Genes (6): TMC6, NMB, CMTM7, GULP1, ZDHHC8, NFIX

Column: mmc3.xlsx-fdr_bp_pp-Unnamed_135
Caption: BiNGO analysis of enriched DEGs
Genes (8): CCDC197, UEVLD, S100A3, IFI35, PLPPR3, QPCTL, PTGR1, CARMIL2

Column: mmc3.xlsx-fdr_bp_pp-Unnamed_136
Caption: BiNGO analysis of enriched DEGs
Genes (7): IL27RA, HAGHL, SLC25A53, SMKR1, F3, STAC, NIBAN1

Column: mmc3.xlsx-fdr_bp_pp-Unnamed_137
Caption: BiNGO analysis of enriched DEGs
Genes (8): ICAM1, ISG20, STK11IP, RNF208, PGM2L1, ATOSB, FAM8A1, ZNF181

Column: mmc3.xlsx-fdr_bp_pp-Unnamed_138
Caption: BiNGO analysis of enriched DEGs
Genes (7): ZNF180, PAPSS2, CIP2A, RNASEH2C, SIRT2, H1-0, INSR

Column: mmc3.xlsx-fdr_bp_pp-Unnamed_139
Caption: BiNGO analysis of enriched DEGs
Genes (6): LGALS3, SH3YL1, PRXL2B, DDB2, TENT5B, BMP2

Column: mmc3.xlsx-fdr_bp_pp-Unnamed_140
Caption: BiNGO analysis of enriched DEGs
Genes (7): NMI, ALPP, MINDY3, MT2A, MEIS1, FGD6, TMEM37

Column: mmc3.xlsx-fdr_bp_pp-Unnamed_141
Caption: BiNGO analysis of enriched DEGs
Genes (6): RINL, GPNMB, PLSCR1, PDE10A, GNB4, ANKEF1

Column: mmc3.xlsx-fdr_bp_pp-Unnamed_142
Caption: BiNGO analysis of enriched DEGs
Genes (7): PXYLP1, STAM, TRIM29, XPNPEP3, SC5D, GPRC5A, NREP

Column: mmc3.xlsx-fdr_bp_pp-Unnamed_143
Caption: BiNGO analysis of enriched DEGs
Genes (7): BDH1, HS1BP3, PHF13, CUEDC1, PEG10, FBXO46, PARP14

Column: mmc3.xlsx-fdr_bp_pp-Unnamed_144
Caption: BiNGO analysis of enriched DEGs
Genes (6): PARP12, IFT27, TMEM45A, AGA, SSBP2, OAF

Column: mmc3.xlsx-fdr_bp_pp-Unnamed_145
Caption: BiNGO analysis of enriched DEGs
Genes (7): RBM47, NABP1, PARP10, MMP17, ANPEP, ABCE1, MBNL3

Column: mmc3.xlsx-fdr_bp_pp-Unnamed_146
Caption: BiNGO analysis of enriched DEGs
Genes (7): CABYR, TCF4, DPYD, SSBP3, PIEZO2, KRT80, FBXO41

Column: mmc3.xlsx-fdr_bp_pp-Unnamed_147
Caption: BiNGO analysis of enriched DEGs
Genes (7): FBXO42, ABRAXAS1, CDC42EP3, RCC1, PRXL2C, NCEH1, DEGS1

Column: mmc3.xlsx-fdr_bp_pp-Unnamed_148
Caption: BiNGO analysis of enriched DEGs
Genes (7): NMU, FARP1, PLSCR4, CCDC97, AMOTL2, MOSPD1, DSEL

Column: mmc3.xlsx-fdr_bp_pp-Unnamed_149
Caption: BiNGO analysis of enriched DEGs
Genes (5): ALPI, TYW2, OGFRL1, GSN, BTBD3

Column: mmc3.xlsx-fdr_bp_pp-Unnamed_150
Caption: BiNGO analysis of enriched DEGs
Genes (7): SPATS2L, TMEM201, ADSS1, TAB1, HSPA1L, CCNL2, ZNF428

Column: mmc3.xlsx-fdr_bp_pp-Unnamed_151
Caption: BiNGO analysis of enriched DEGs
Genes (6): TPK1, CDC42EP2, IL7R, H4C8, EPHB2, NHSL3

Column: mmc3.xlsx-fdr_bp_pp-Unnamed_152
Caption: BiNGO analysis of enriched DEGs
Genes (5): SLC12A6, MCRIP1, CC2D1A, ECEL1, SLC35E2B

Column: mmc3.xlsx-fdr_bp_pp-Unnamed_153
Caption: BiNGO analysis of enriched DEGs
Genes (7): PRXL2A, TECPR1, ATP6V1E2, ANKRD29, RAPGEF2, FAM241B, FBN1

Column: mmc3.xlsx-fdr_bp_pp-Unnamed_154
Caption: BiNGO analysis of enriched DEGs
Genes (6): PPARG, SLC8B1, SLC12A8, NT5DC2, IQANK1, PICALM

Column: mmc3.xlsx-fdr_bp_pp-Unnamed_156
Caption: BiNGO analysis of enriched DEGs
Genes (6): HAGHL, ZNF235, ZG16B, PAQR7, SNED1, ADAT2

Column: mmc3.xlsx-fdr_bp_pp-Unnamed_157
Caption: BiNGO analysis of enriched DEGs
Genes (6): FIG4, PHYKPL, PYM1, CRYAB, HIP1, PRR7

Column: mmc3.xlsx-fdr_bp_pp-Unnamed_158
Caption: BiNGO analysis of enriched DEGs
Genes (6): FUZ, TENM3, ADGRD1, TMEM158, ARL15, ZNF234

Column: mmc3.xlsx-fdr_bp_pp-Unnamed_159
Caption: BiNGO analysis of enriched DEGs
Genes (6): CLIC3, FBXO2, SH3YL1, NMNAT1, LAMC3, SLC29A3

Column: mmc3.xlsx-fdr_bp_pp-Unnamed_160
Caption: BiNGO analysis of enriched DEGs
Genes (6): SAMD9, VEPH1, MYO15B, SH3KBP1, TNFAIP3, RSAD1

Column: mmc3.xlsx-fdr_bp_pp-Unnamed_161
Caption: BiNGO analysis of enriched DEGs
Genes (5): KCNK15, SLC44A2, DMAC2, NBDY, INAFM1

Column: mmc3.xlsx-fdr_bp_pp-Unnamed_162
Caption: BiNGO analysis of enriched DEGs
Genes (6): DMKN, ZFAND2A, SAMTOR, ANK3, GSTP1, PCYOX1L

Column: mmc3.xlsx-fdr_bp_pp-Unnamed_163
Caption: BiNGO analysis of enriched DEGs
Genes (6): RERG, ZFAND2B, BCS1L, COQ8B, RGCC, ATL1

Column: mmc3.xlsx-fdr_bp_pp-Unnamed_164
Caption: BiNGO analysis of enriched DEGs
Genes (6): MFSD12, PELI2, CNOT3, SEC61A2, SSBP3, CITED4

Column: mmc3.xlsx-fdr_bp_pp-Unnamed_165
Caption: BiNGO analysis of enriched DEGs
Genes (5): NOTUM, GAREM2, BICDL1, LASP1, RPS27L

Column: mmc3.xlsx-fdr_bp_pp-Unnamed_166
Caption: BiNGO analysis of enriched DEGs
Genes (6): CEP41, PTGS2, BCL7A, GNPAT, SIPA1L3, REEP6

Column: mmc3.xlsx-fdr_bp_pp-Unnamed_167; mmc3.xlsx-fdr_cc_pp-Unnamed_167
Caption: BiNGO analysis of enriched DEGs
Genes (5): MAN1A1, ZNF333, SNX30, PPP1R3F, MEOX1

Column: mmc3.xlsx-fdr_bp_pp-Unnamed_168
Caption: BiNGO analysis of enriched DEGs
Genes (6): ROBO1, SLC7A2, SERINC2, CA9, ZNF573, CCDC80

Column: mmc3.xlsx-fdr_bp_pp-Unnamed_169; mmc3.xlsx-fdr_mf_pp-Unnamed_169
Caption: BiNGO analysis of enriched DEGs
Genes (5): EPB41L4A, PPP1R3C, IFT57, PTGS1, CCDC71L

Column: mmc3.xlsx-fdr_bp_pp-Unnamed_170
Caption: BiNGO analysis of enriched DEGs
Genes (6): PSCA, MYBL1, SRPX2, GLIPR2, CRISPLD2, ANKRD37

Column: mmc3.xlsx-fdr_bp_pp-Unnamed_171
Caption: BiNGO analysis of enriched DEGs
Genes (6): CNPPD1, PLAGL1, DGKD, MT1F, MTCL1, SLC67A1

Column: mmc3.xlsx-fdr_bp_pp-Unnamed_172; mmc3.xlsx-fdr_mf_pp-Unnamed_172
Caption: BiNGO analysis of enriched DEGs
Genes (5): ZNF385A, SNX25, CHPF, DNER, MT1G

Column: mmc3.xlsx-fdr_bp_pp-Unnamed_173
Caption: BiNGO analysis of enriched DEGs
Genes (5): TUSC3, KIF13A, UCP2, TGIF1, KCTD12

Column: mmc3.xlsx-fdr_bp_pp-Unnamed_176
Caption: BiNGO analysis of enriched DEGs
Genes (5): EED, TUSC1, EPHA2, ZCCHC24, EXTL3

Column: mmc3.xlsx-fdr_bp_pp-Unnamed_177; mmc3.xlsx-fdr_cc_pp-Unnamed_177
Caption: BiNGO analysis of enriched DEGs
Genes (5): BCKDHB, PRMT6, ZNF224, IRS2, GRB7

Column: mmc3.xlsx-fdr_bp_pp-Unnamed_178
Caption: BiNGO analysis of enriched DEGs
Genes (5): TP53I11, CLU, MRTFA, TSC22D1, NUMBL

Column: mmc3.xlsx-fdr_bp_pp-Unnamed_180
Caption: BiNGO analysis of enriched DEGs
Genes (6): EGLN3, HEG1, EXO5, NRBP2, L3MBTL2, DARS2

Column: mmc3.xlsx-fdr_bp_pp-Unnamed_181
Caption: BiNGO analysis of enriched DEGs
Genes (6): CENPX, SMIM10, NOG, SHROOM3, EPB41, TUBB6

Column: mmc3.xlsx-fdr_bp_pp-Unnamed_184
Caption: BiNGO analysis of enriched DEGs
Genes (5): BCAS4, WNT7B, SLC39A6, PARP9, SSTR1

Column: mmc3.xlsx-fdr_bp_pp-Unnamed_186
Caption: BiNGO analysis of enriched DEGs
Genes (5): IGFN1, MASTL, ZNF567, TMEM64, TMEM255B

Column: mmc3.xlsx-fdr_bp_pp-Unnamed_187
Caption: BiNGO analysis of enriched DEGs
Genes (5): PHLDA2, TENT5B, BRIP1, DCBLD1, UGDH

Column: mmc3.xlsx-fdr_bp_pp-Unnamed_188
Caption: BiNGO analysis of enriched DEGs
Genes (5): STK32B, COL25A1, PSMB8, SYNGR3, RAB11FIP1

Column: mmc3.xlsx-fdr_bp_pp-Unnamed_189
Caption: BiNGO analysis of enriched DEGs
Genes (5): PHLDA3, APH1B, ETV4, ALDH5A1, LRRC20

Column: mmc3.xlsx-fdr_bp_pp-Unnamed_190
Caption: BiNGO analysis of enriched DEGs
Genes (5): PSMB9, CSGALNACT1, TNNT1, TSPAN9, SMIM19

Column: mmc3.xlsx-fdr_bp_pp-Unnamed_191
Caption: BiNGO analysis of enriched DEGs
Genes (6): LANCL1, FAM20C, ZNF703, IRF7, MAP2K3, SKI

Column: mmc3.xlsx-fdr_bp_pp-Unnamed_192
Caption: BiNGO analysis of enriched DEGs
Genes (6): CIAO2A, COBL, COL3A1, RHOV, SYMPK, KCMF1

Column: mmc3.xlsx-fdr_bp_pp-Unnamed_193
Caption: BiNGO analysis of enriched DEGs
Genes (6): FABP5, RPS9, CES4A, ACOX3, B4GALNT1, MAPT

Column: mmc3.xlsx-fdr_bp_pp-Unnamed_194
Caption: BiNGO analysis of enriched DEGs
Genes (6): NEMP2, TLE2, RCE1, TAOK3, KPTN, CUEDC1

Column: mmc3.xlsx-fdr_bp_pp-Unnamed_195; mmc3.xlsx-fdr_cc_pp-Unnamed_195
Caption: BiNGO analysis of enriched DEGs
Genes (5): TLR3, RPS8, A2M, CENPM, BLVRA

Column: mmc3.xlsx-fdr_bp_pp-Unnamed_196; mmc3.xlsx-fdr_cc_pp-Unnamed_196
Caption: BiNGO analysis of enriched DEGs
Genes (5): AVPI1, CREB5, RPS5, SNX7, EBAG9

Column: mmc3.xlsx-fdr_bp_pp-Unnamed_197; mmc3.xlsx-fdr_cc_pp-Unnamed_197; mmc3.xlsx-fdr_mf_pp-Unnamed_197
Caption: BiNGO analysis of enriched DEGs
Genes (5): CRLF1, MATN2, TMEM45A, SWAP70, KCNN4

Column: mmc3.xlsx-fdr_bp_pp-Unnamed_199
Caption: BiNGO analysis of enriched DEGs
Genes (6): ZNF211, USP2, SPACA9, LAMA1, ZBED4, AMIGO2

Column: mmc3.xlsx-fdr_bp_pp-Unnamed_200
Caption: BiNGO analysis of enriched DEGs
Genes (6): PCOLCE2, B4GALNT4, LAMA4, RPS6, ZNF691, ZDHHC23

Column: mmc3.xlsx-fdr_bp_pp-Unnamed_201
Caption: BiNGO analysis of enriched DEGs
Genes (5): RASL11A, CEP131, IFI6, LUZP2, ASAP3

Column: mmc3.xlsx-fdr_bp_pp-Unnamed_202
Caption: BiNGO analysis of enriched DEGs
Genes (5): F2R, CRMP1, STAT5A, ZBTB20, AKAP7

Column: mmc3.xlsx-fdr_bp_pp-Unnamed_203
Caption: BiNGO analysis of enriched DEGs
Genes (6): PLOD1, YES1, PTHLH, PPM1H, VASH2, NOL9

Column: mmc3.xlsx-fdr_bp_pp-Unnamed_204
Caption: BiNGO analysis of enriched DEGs
Genes (6): LENG8, IQSEC2, GDPD5, IL1RAP, DYRK1B, TMEM201

Column: mmc3.xlsx-fdr_bp_pp-Unnamed_206
Caption: BiNGO analysis of enriched DEGs
Genes (5): SAT1, MICAL2, RAB30, TAF1B, KIAA0513

Column: mmc3.xlsx-fdr_bp_pp-Unnamed_207; mmc3.xlsx-fdr_mf_pp-Unnamed_207
Caption: BiNGO analysis of enriched DEGs
Genes (5): ARMCX2, IFI44, FAM241B, MYLK3, LIMA1

Column: mmc3.xlsx-fdr_bp_pp-Unnamed_208
Caption: BiNGO analysis of enriched DEGs
Genes (6): CXCL16, MKNK2, ZDHHC18, LMF2, SLCO2A1, RAB27B

Column: mmc3.xlsx-fdr_bp_pp-Unnamed_209; mmc3.xlsx-fdr_mf_pp-Unnamed_209
Caption: BiNGO analysis of enriched DEGs
Genes (5): TAF1A, FOXQ1, CLIP4, NCR3LG1, PTK6

Column: mmc3.xlsx-fdr_bp_pp-Unnamed_210
Caption: BiNGO analysis of enriched DEGs
Genes (6): THSD4, ATOH8, ANLN, FKBP7, APBB2, STK10

Column: mmc3.xlsx-fdr_bp_pp-Unnamed_211
Caption: BiNGO analysis of enriched DEGs
Genes (5): FAM8A1, MSRA, APBB1, FCHO1, SESN2

Column: mmc3.xlsx-fdr_bp_pp-Unnamed_212
Caption: BiNGO analysis of enriched DEGs
Genes (6): PTK7, SPTSSA, SVBP, SPOCK1, PIM3, NOTCH3

Column: mmc3.xlsx-fdr_bp_pp-Unnamed_213
Caption: BiNGO analysis of enriched DEGs
Genes (6): SUSD5, ID2, MAP3K8, PLEKHH1, MINDY3, BNIP2

Column: mmc3.xlsx-fdr_bp_pp-Unnamed_215
Caption: BiNGO analysis of enriched DEGs
Genes (6): CALM3, TSPAN15, EPS8L1, PITX1, ABHD3, CBR3

Column: mmc3.xlsx-fdr_bp_pp-Unnamed_216; mmc3.xlsx-fdr_mf_pp-Unnamed_216
Caption: BiNGO analysis of enriched DEGs
Genes (5): ITPR1, CA12, KYAT1, SLC16A3, GALNT7

Column: mmc3.xlsx-fdr_bp_pp-Unnamed_217
Caption: BiNGO analysis of enriched DEGs
Genes (5): TAF12, CD24, MPP1, KPNA1, PABPC1L

Column: mmc3.xlsx-fdr_bp_pp-Unnamed_218
Caption: BiNGO analysis of enriched DEGs
Genes (5): RHOBTB3, LAMB3, NOP53, MYLIP, CA11

Column: mmc3.xlsx-fdr_bp_pp-Unnamed_219
Caption: BiNGO analysis of enriched DEGs
Genes (5): CDKL5, MYORG, GALNT2, SPAG16, GDF15

Column: mmc3.xlsx-fdr_bp_pp-Unnamed_220
Caption: BiNGO analysis of enriched DEGs
Genes (6): CCDC61, S100A2, GINS4, PCSK1, BTBD3, ATP2B4

Column: mmc3.xlsx-fdr_bp_pp-Unnamed_221
Caption: BiNGO analysis of enriched DEGs
Genes (6): VPS35L, SORBS2, ATP2B1, DVL1, NRP1, FST

Column: mmc3.xlsx-fdr_bp_pp-Unnamed_223
Caption: BiNGO analysis of enriched DEGs
Genes (5): IFI27L2, ABL2, CSRNP2, MAPK15, GRHL1

Column: mmc3.xlsx-fdr_bp_pp-Unnamed_224
Caption: BiNGO analysis of enriched DEGs
Genes (6): SYNM, PLEKHB2, IGFBP6, ZFP69B, ADGRD1, MPP7

Column: mmc3.xlsx-fdr_bp_pp-Unnamed_225
Caption: BiNGO analysis of enriched DEGs
Genes (5): ECM1, ZNF302, ZMYND8, AXL, MAPK11

Column: mmc3.xlsx-fdr_bp_pp-Unnamed_226; mmc3.xlsx-fdr_cc_pp-Unnamed_226
Caption: BiNGO analysis of enriched DEGs
Genes (5): EEPD1, SKIL, SRCIN1, DOC2A, KRT15

Column: mmc3.xlsx-fdr_bp_pp-Unnamed_227
Caption: BiNGO analysis of enriched DEGs
Genes (6): STAC2, AP1M2, FOXP1, ACTC1, MIA2, OGFOD3

Column: mmc3.xlsx-fdr_bp_pp-Unnamed_228
Caption: BiNGO analysis of enriched DEGs
Genes (6): PRPF31, MYO15B, AKR1B1, PLXNA3, OLFM1, DDX60L

Column: mmc3.xlsx-fdr_bp_pp-Unnamed_229
Caption: BiNGO analysis of enriched DEGs
Genes (6): WDTC1, MEGF8, INAFM1, ZDHHC8, ACAP3, PTPRJ

Column: mmc3.xlsx-fdr_bp_pp-Unnamed_230
Caption: BiNGO analysis of enriched DEGs
Genes (6): ANKRD29, KIAA0930, SAMTOR, PCSK6, ZNF354B, FRMD6

Column: mmc3.xlsx-fdr_bp_pp-Unnamed_232
Caption: BiNGO analysis of enriched DEGs
Genes (6): WFS1, SH3RF1, S100A3, RINL, ITPRIP, S100P

Column: mmc3.xlsx-fdr_bp_pp-Unnamed_234
Caption: BiNGO analysis of enriched DEGs
Genes (6): ROR2, CPVL, PIEZO2, PTMS, PYM1, NUCKS1
